Paper: PMC7926219 (part 1 of 2)
Source: Rummagene, which extracts columns of genes from supplementary tables. Genes are given as human symbols even where the study used another organism, and not in the table's order.

Column: EMBR-22-e50852-s007.xlsx-Dataset_EV5-Dataset_EV5_mRNAs_differentially_translated_in_shTINCR_WM902B_cells_Related_to_Figure_5_and_Appendix_Figure_S5
Caption: regulated by TINCR, as shown by analyses of the transcriptome of shTINCR WM902B (Dataset **EV5**)  Dataset EV5  Click here for additional data file
Genes (97): AGAP3, ATF4, BLMH, BRI3, CDC16, CDKN2A, CEP170B, CHAC1, CHLSN, CHORDC1, CIP2A, CRYAB, DCPS, DGKZ, DHRS3, DNAAF5, EEF1A1, EEF1B2, EEF2, EIF2A, EIF2S3, EIF3E, EIF3F, EIF3H, EIF3L, EIF4B, EPAS1, ETV4, FADS3, FRMD4A, FTL, G6PC3, GDF11, GTPBP1, H1-4, HLA-DRB5, HNRNPA1, HNRNPD, HSPA8, HSPH1, IARS2, IER2, IPO5, IPO7, IRAK1, IVNS1ABP, KAT5, KIAA2013, LUC7L3, MAG, MDK, MEMO1, METRN, MIDEAS, MIDN, MKNK2, MMP15, MMP17, NAP1L1, NES, NPTXR, OTUB1, PABPC1, PHGDH, PI4K2A, PIN1, POLR3G, R3HDM4, RABAC1, RABGGTB, RPAIN, RPL13A, RPL28, RPL4, RPL5, RPS24, SCAF1, SCAND1, SDC3, SLC25A39, SLC7A5, SOX13, SPNS1, ST6GAL1, SUPT4H1, TAF1B, TAF1D, TBX2, TCEAL9, TPT1, TRPM8, TTYH3, UAP1, USP16, VAT1, VGF, VIM

Column: EMBR-22-e50852-s006.xlsx-DEGs_MM2_TINCR-Dataset_EV4A_Differentially_expressed_genes_in_MM2_TINCR_overexpressing_cells_Related_to_Figures_4_and_EV5
Caption: biological replicate (TINCR1 and TINCR2) relative to control (shSCR). Genes are listed in Dataset **EV4**  Dataset EV4  Click here for additional data file
Genes (350): ABCA12, ABRACL, ACER2, ACSF2, ACSS1, ADAM23, ADAMTS4, ADCY1, AGO2, AGO3, ALX3, ANLN, APCDD1, ARHGAP30, ARHGAP45, ARHGEF4, ARID3A, ARL5B, ASPNAT, ATE1, ATF7IP, ATL3, ATP5F1E, AURKB, AVL9, B3GALT1, B3GALT2, B4GALT6, BCAN, BCL2A1, BEX1, BIRC5, BRAF, BUB1B, C21orf91, C2orf66, CA14, CACNA2D1, CADM1, CAMK4, CBS, CCDC134, CCDC186, CCNB1, CCNB2, CD109, CD226, CD248, CD55, CDC25A, CDC45, CDCA7, CDCA8, CDK1, CDK2AP1, CDKL5, CDKN1A, CDT1, CEND1, CENPV, CEP55, CERKL, CERT1, CHAD, CHAF1B, CHML, CHRNA3, CLCA2, CLIP4, CNTN3, CNTN4, COBLL1, COL11A2, COL19A1, COL4A1, COL8A1, CORO1A, CPE, CPEB2, CPEB4, CPM, CPXM1, CREB5, CREBRF, CRIM1, CRISPLD2, CYFIP2, CYP3A7, CYP3A7-CYP3A51P, CYTL1, DCAF16, DCHS1, DCX, DDR2, DGAT2, DGKH, DNAJB14, DPP8, DTL, DUSP23, ECM1, EDNRA, EDNRB, EFNA1, EFNB3, EMC6, EPOP, EPS8L2, ERG, ETNK2, EXO1, F5, FABP7, FAM20C, FAM222A, FBLL1, FBXO41, FEM1B, FETUB, FGFR4, FHIP2A, FIGN, FITM2, FJX1, FNDC5, FOXD4, FOXD4L1, FOXM1, FSD1, FST, FXYD7, GABPB2, GABRA5, GAN, GAP43, GAS1, GBA1, GDF15, GDNF, GJA5, GLIPR2, GMCL1, GNAQ, GNG4, GNG7, GPATCH11, GPBAR1, GPC6, GPRIN3, GRIA3, GSDMD, GTF2A1, GTF3C4, GTSE1, GXYLT2, HELB, HGF, HHAT, HHIP, HIPK3, HJURP, HLA-DPB1, HMBOX1, HNRNPA0, HNRNPA1, HNRNPA1L2, HOXD4, HSPA13, HSPA6, IDI2, IFI30, IGDCC3, IKZF5, INHBA, INKA2, INPP4B, IQGAP3, ISLR2, ISM1, ITCH, ITGA1, ITGA4, ITGB8, KANK3, KANK4, KCNMB4, KIAA1755, KIF21B, KIF2C, KIFC1, KIT, KITLG, KLHL11, KRABD2, KRT17, LAMC1, LAMP5, LCNL1, LEPR, LHX6, LIN28A, LNPEP, LOC728392, LTK, LYNX1, LZIC, MAD2L1, MAN1A2, MAN2A1, MCOLN2, MDFI, MGAT3, MGAT4A, MICALL1, MINDY2, MKI67, MOBP, MOCOS, MRPS24, MSI2, MSS51, MSTN, MT1X, MTHFD2, MTMR12, MUC13, MYBL2, MYC, MYO9A, NANOS1, NBEAL1, NDC80, NECTIN4, NET1, NETO1, NIPSNAP3A, NKAIN1, NME2, NPTX1, NR4A2, NR6A1, NRARP, NRG1, NRP1, NSUN3, NUF2, NUSAP1, OSBPL8, OXR1, PANK3, PAPPA, PBK, PCOLCE2, PDLIM7, PEBP1, PHF6, PHF7, PIF1, PIK3CG, PIMREG, PKMYT1, PLIN4, PLPP2, PLPPR3, PMEL, POGLUT3, PREX1, PSAT1, PTGIS, RABGEF1, RARG, RASL10B, RC3H2, RFX3, RGS20, RIMS2, RNF150, RNF152, RO60, RPRM, RRM2, RRM2B, RTL8C, RTN4RL1, SAPCD2, SCARB2, SEC24A, SECTM1, SEL1L, SEMA3E, SEMA6B, SERINC3, SERPINB8, SERPING1, SESN3, SFT2D2, SFXN1, SGK1, SHISA3, SLC16A9, SLC25A46, SLC30A1, SLC4A5, SLC5A3, SLK, SMARCA1, SNRPF, SNX13, SOD2, SOX13, SOX5, SPDYA, SPPL2A, SPRING1, SPTBN2, SRP9, STARD4, STK39, STMN1, TAF3, TCEA2, TCEA3, TCP11L1, TENT4B, TENT5A, TEX9, TG, THY1, TINCR, TK1, TM7SF3, TMC8, TMEM106B, TMEM170A, TMEM183A, TMEM87B, TMSB15A, TMTC3, TNFSF9, TROAP, TTYH1, UBE2C, UBR3, UNG, USH2A, WIPF3, ZBTB20, ZNF460, ZNF467, ZNF512

Column: EMBR-22-e50852-s006.xlsx-DEGs_MM13_TINCR-Dataset_EV4B_Differentially_expressed_genes_in_MM13_TINCR_overexpressing_cells_Related_to_Figures_4_and_EV5
Caption: biological replicate (TINCR1 and TINCR2) relative to control (shSCR). Genes are listed in Dataset **EV4**  Dataset EV4  Click here for additional data file
Genes (747): A1BG, A4GALT, ABCB4, ABHD5, ACAT2, ACER2, ACSF2, ACSL3, ADAM10, ADAM22, ADAM9, ADAMTS1, ADAT1, ADGRA2, ADGRB2, ADGRG1, ADGRG6, ADGRL1, ADM, ADM2, ADRB2, AKAP12, AKR1B1, ALDH1L2, ALDOC, ALG10, ALKBH6, ALKBH8, AMOTL1, ANGPT1, ANGPTL2, ANGPTL4, ANKRD28, ANKRD6, ANLN, ANO5, ARHGAP11A, ARHGAP18, ARHGAP22, ARHGAP29, ARHGAP42, ARHGAP45, ARHGAP5, ARHGAP6, ARL10, ARL5B, ARL6IP1, ARL6IP4, ASAP3, ASB2, ASNS, ASPHD1, ASPM, ASPNAT, ASS1, ASXL2, ATE1, ATF7IP2, ATL3, ATP5IF1, ATP6V0A4, ATP8B1, AVL9, AXL, B3GAT3, B3GNT5, B3GNT7, B4GALT6, BACH2, BARD1, BATF, BCAT2, BCKDHA, BCL3, BCLAF1, BIRC3, BMF, BMP4, BRAF, BRCA2, BROX, BZW1, C1QTNF1, C1R, C1S, C2, C2orf81, C3, CA11, CA12, CAB39, CACNA2D1, CAMK2A, CARMIL1, CARNMT1, CCDC106, CCDC186, CCDC80, CCDC92, CCN2, CCN4, CCNA2, CCNE2, CCNL1, CCP110, CCZ1B, CD109, CD70, CDC25A, CDC27, CDC37, CDC6, CDH15, CDH2, CDK18, CDK6, CDKL5, CDKN2A, CDKN2C, CDYL, CDYL2, CEBPD, CEP97, CERS4, CFAP97, CFB, CFH, CFI, CGNL1, CGREF1, CHAMP1, CHGB, CHRNA1, CIP2A, CKAP2, CKAP2L, CLDN11, CLEC2D, CLIC2, CLIP3, CLMP, CLOCK, CNOT9, CNTN1, CNTRL, COBLL1, COL12A1, COL1A1, COL4A4, COL6A3, COXFA4L2, CPE, CPED1, CPNE3, CRIM1, CRTAC1, CTNNAL1, CTSH, CXCL1, CXXC5, CYB5R2, CYB5R4, CYP51A1, DAAM1, DAPK2, DARS2, DCBLD1, DCDC2, DCHS1, DCT, DCTN5, DDAH1, DDI2, DDIAS, DDIT4, DDR2, DDX21, DECR2, DEF6, DEK, DEPDC1, DHCR24, DHRS3, DIAPH3, DIPK1B, DISP2, DKK1, DLC1, DLG4, DNAJC6, DOCK4, DOCK9, DPM3, DPP8, DSEL, DSG2, DSP, DTL, DTX4, DZIP1, E2F8, ECT2, EDNRB, EGFR, EGLN3, EHF, EIF2AK3, ELOVL2, ELOVL3, EMP1, ENO4, ENTPD7, EPG5, EPHX4, EPS8, ERCC6L2, ERGIC3, ESCO2, ETV3, EVA1B, EXOC6B, FAM162A, FAM171B, FAM217B, FAM3C, FAT4, FBXL7, FBXO46, FBXO5, FDFT1, FEM1B, FERMT1, FGF5, FHIP1A, FITM2, FKBP14, FKBP2, FLRT3, FLT3LG, FNDC3A, FNIP2, FOS, FOSB, FRMD3, FRMD6, FSD1, FSD1L, G0S2, G3BP2, GAA, GALNT1, GALNT18, GALNT5, GAN, GAS2L3, GAS7, GASK1B, GCLM, GFPT2, GIPC3, GJC1, GLI4, GMFB, GNAO1, GNAQ, GNB4, GNG10, GNG7, GNRH1, GNS, GPATCH11, GPR146, GPR176, GRB14, GREB1L, GSPT2, GTF2A1, GTF2H3, GTF2I, GTF3C4, GULP1, H2AJ, HACD2, HASPIN, HES1, HFE, HIPK3, HLA-F, HMBOX1, HMCN1, HMGCR, HMGCS1, HNRNPA1L2, HOXB2, HOXB6, HPGD, HSD11B1L, HSD17B7, HSPA13, HSPA8, HSPB2, HSPB7, IARS1, ICAM1, ICAM4, IDI1, IFI44L, IFI6, IFT43, IGF2BP3, IGFBP5, IKZF2, IL1B, IL1RAP, IL32, IL33, IL4I1, IL6, IL6R, INPP4B, INSIG1, INTS2, IP6K3, IQGAP1, IQSEC2, IRF7, ISYNA1, ITGA4, ITGA6, ITGB3, ITPRID2, JAG2, JPH1, KBTBD7, KCNG1, KCNK3, KCNMB4, KCNQ5, KCTD20, KIF13A, KIF14, KIF27, KIRREL1, KIT, KITLG, KLF11, KLF4, KLF7, KLHL11, KLRC3, KNL1, KPNA2, KRT81, LAMA1, LAMB3, LATS1, LDLR, LGR4, LIMA1, LITAF, LMBRD2, LMOD1, LNPEP, LNPK, LONRF3, LPAR3, LRATD2, LRRC17, LUC7L, LYPD5, LZTS1, MACF1, MAD2L1, MAF, MAML2, MAN1A1, MAN1A2, MAN2A1, MAP1LC3A, MAPK6, MATN2, MBTPS2, MCFD2, MCM6, MEGF9, MET, MFAP2, MFHAS1, MFSD6, MGP, MIB1, MICAL2, MIGA1, MINDY2, MIS18BP1, MMP17, MMP19, MOB1A, MOSPD2, MPHOSPH9, MRC2, MRPS21, MSMO1, MTCL3, MTMR6, MTSS1, MUC1, MYBPH, MYO9A, NAT14, NBEAL1, NCEH1, NCOA2, NCR3LG1, NDRG2, NDUFS1, NEK1, NEK5, NES, NETO2, NEU3, NFATC4, NFKB2, NFKBIA, NGFR, NHLRC2, NIBAN1, NIM1K, NIPAL1, NKD1, NKX3-2, NME5, NNMT, NOMO2, NOMO3, NOTCH3, NPL, NR2F1, NR4A2, NRAS, NREP, NT5E, NTM, NTN1, NUDT10, NUDT11, NUP153, NUP155, NUP50, NUPR1, OLFM1, ORC1, OSBPL8, P3H3, PALM2AKAP2, PANK3, PBK, PBX3, PCBP3, PCBP4, PCDH9, PCDHB10, PCDHB14, PDE1C, PDLIM3, PDLIM7, PDPR, PDZD4, PDZD8, PEG10, PET100, PEX5L, PGAP3, PGCKA1, PGF, PHACTR2, PHKB, PI4K2B, PIK3C3, PITPNM3, PKIB, PLCXD2, PLCXD3, PLEKHA4, PLEKHS1, PLP1, PLXNA4, PMEL, PODXL, POGLUT3, POLE3, POLR2M, POMZP3, POSTN, POU2F2, PPFIBP2, PPM1E, PPP1R15B, PPTC7, PRKAG2, PRKAR2A, PRNP, PRR5L, PRSS23, PRUNE2, PRXL2A, PTBP3, PTCHD4, PTHLH, PTMS, PTPRG, PTPRK, PTPRZ1, PUS7L, PYGO1, RAB14, RAB30, RAB39A, RAB3IP, RABEP2, RACGAP1, RAD51, RAD54L2, RALGPS2, RARRES1, RASAL2, RASEF, RASGRP3, RASSF10, RASSF5, RBL1, RC3H2, RCAN2, RCN3, REEP2, RELB, REX1BD, RFFL, RGS14, RGS4, RHBDF2, RHBDL2, RIF1, RMI1, RNF138, RNF169, RNF182, RNF6, RNMT, ROCK1, ROCK2, ROM1, ROR1, RPL7L1, RRAD, RRAGC, RRM1, RRM2, RSF1, RTL8A, RTN4RL2, RUSC1, S100A1, S1PR3, SACK1D, SC5D, SCD, SCG3, SCG5, SCNN1A, SCYL2, SEC23B, SELENOI, SELENOM, SEMA3A, SEMA3D, SEMA6B, SEMA7A, SERINC2, SERINC3, SERPINA3, SERTAD4, SESN3, SFMBT1, SGK1, SGMS2, SH3BP1, SH3GL2, SHCBP1, SHISAL1, SHPRH, SIPA1L2, SIRPB1, SLC12A8, SLC14A1, SLC16A7, SLC1A1, SLC1A3, SLC22A15, SLC25A24, SLC25A40, SLC29A4, SLC30A4, SLC31A1, SLC35G1, SLC39A6, SLC43A2, SLC44A3, SLC68A1, SLC6A6, SLC8A1, SLCO2B1, SLFN12, SLFN5, SLK, SMC1A, SMC2, SMCHD1, SMCR8, SNX22, SNX30, SOCS6, SOD2, SORL1, SOX10, SPAG4, SPAG9, SPATC1L, SPP1, SPRING1, SPRY2, SPTLC3, SQLE, SSC5D, ST3GAL5, ST8SIA5, ST8SIA6, STARD13, STARD4, STC2, STK40, STON1, STRA6, STRN, STT3B, STYXL1, SUSD1, SV2A, SYNJ1, SYT14, SYT7, TAGLN, TAMALIN, TBC1D14, TCF7L1, TCN1, TFEB, TFRC, TG, TGFA, TGFBRAP1, THAP12, THBS1, THBS2, THRAP3, TINCR, TJP2, TLE2, TLE6, TLR4, TMED8, TMEM108, TMEM132A, TMEM161A, TMEM163, TMEM170A, TMEM170B, TMEM245, TMEM38B, TMEM59L, TMEM91, TMEM97, TMPPE, TMTC1, TNFSF4, TNIK, TNS1, TNS2, TOB1, TOP2A, TPPP3, TPX2, TRAPPC8, TRIM2, TSPAN7, TTLL11, TXNDC5, TXNRD1, TYMP, TYMS, TYR, TYRP1, UBQLN1, UBXN7, UEVLD, UFL1, UGCG, UHMK1, UNC5B, URB2, USP1, UTP20, UTRN, VASH1, VGF, VPS4B, VSIG10L, WDR31, XPO4, YOD1, YPEL4, ZBED6, ZBTB41, ZBTB6, ZC3H12A, ZFYVE28, ZHX1, ZKSCAN1, ZKSCAN8, ZNF121, ZNF141, ZNF185, ZNF219, ZNF354C, ZNF367, ZNF428, ZNF444, ZNF486, ZNF524, ZNF547, ZNF551, ZNF689, ZNF699, ZNF704, ZNF736, ZNF775, ZNF813

Column: EMBR-22-e50852-s006.xlsx-DEGs_MM2_MM13-Dataset_EV4C_Differentially_expressed_genes_in_both_MM2_and_MM13_TINCR_overexpressing_cells_Related_to_Figures_4_and_EV5
Caption: biological replicate (TINCR1 and TINCR2) relative to control (shSCR). Genes are listed in Dataset **EV4**  Dataset EV4  Click here for additional data file
Genes (67): ACER2, ADCY1, ANLN, BCL2A1, BIRC5, CAMK4, CCDC186, CCNB1, CCNB2, CDC25A, CDCA8, CDKN1A, CHAD, COL8A1, CPXM1, CREBRF, DCHS1, DTL, EXO1, FBLL1, FBXO41, FETUB, FGFR4, FOXM1, GAP43, GNG4, GNG7, GPC6, GRIA3, GTSE1, HJURP, INHBA, INKA2, IQGAP3, ISM1, KANK3, KCNMB4, KIF2C, KIFC1, KIT, KITLG, KRABD2, LYNX1, MAD2L1, MGAT4A, MKI67, MYC, NECTIN4, NKAIN1, NRG1, NUSAP1, PBK, PHF7, PIMREG, RFX3, RIMS2, SAPCD2, SGK1, SPDYA, SPTBN2, TEX9, TINCR, TMEM170A, TMSB15A, TMTC3, TROAP, UBE2C

Column: EMBR-22-e50852-s003.xlsx-Table_EV1-Dataset_EV1_Primary_Melanoma_Gene_Signature_Related_to_Figures_1_and_EV1
Caption: from The Cancer Genome Atlas (TCGA) and identified three stable clusters (Figs 1A and **EV1**)  Dataset EV1  Click here for additional data file
Genes (1024): A2ML1, AADAC, AADACL2, ABCA12, ABCB1, ABCC3, ABCG4, ABLIM1, ABTB3, ACAP1, ACER1, ACP7, ACSL5, ACTG2, ADAM28, ADAMDEC1, ADAMTS18, ADCY8, ADD2, ADGRE1, ADGRF4, ADGRV1, ADH7, ADORA2A, AHNAK2, AKAP5, AKNA, AKR1B10, AKR1B15, AKR1C1, AKR1C2, AKR1C3, ALDH1A2, ALDH3A1, ALDH3B2, ALKAL2, ALOX12, ALOX12B, ALOXE3, ALS2CL, ALX4, AMY1A, ANK3, ANKRD35, ANO2, ANXA1, ANXA8, ANXA9, AOAH, AOX1, AP1M2, APBB1IP, APOL1, APOL3, APOL6, AQP1, AQP3, AQP5, AREG, ARG1, ARHGAP25, ARHGAP30, ARHGAP4, ARHGAP45, ARHGAP9, ARHGEF19, ARHGEF37, ARHGEF4, ARL4D, ARRDC4, ASB4, ASPG, ASPRV1, ATP12A, ATP13A4, ATP1A2, ATP2C2, ATP6V1C2, AXIN2, BANK1, BARX2, BATF2, BBOX1, BCAM, BDKRB2, BFSP2, BICD2, BICDL2, BIN2, BIRC3, BLK, BNC1, BNIPL, BSPRY, BTK, BTLA, C1QB, C1QC, C7, CA2, CALHM6, CALML3, CALML5, CAMK1G, CAND1, CAPN6, CAPNS2, CARD11, CARD18, CARHSP1, CARMIL2, CASP14, CASZ1, CBLC, CCDC120, CCDC3, CCL4, CCL8, CCN4, CCR1, CCR5, CCR7, CD163, CD164L2, CD180, CD19, CD1A, CD2, CD207, CD24, CD27, CD274, CD28, CD300A, CD37, CD38, CD3G, CD4, CD53, CD5L, CD6, CD69, CD72, CD74, CD79B, CD84, CD86, CDA, CDC42BPG, CDC50B, CDH13, CDH22, CDS1, CDSN, CEACAM19, CEACAM5, CEACAM6, CETP, CFAP251, CHMP4C, CHP2, CHRNA9, CHST2, CIDEA, CIITA, CIMIP2B, CITED4, CKB, CKMT1A, CKMT1B, CLCA2, CLCA4, CLDN19, CLDN4, CLIC3, CLU, CMKLR1, CMKLR2, CNFN, CNGB1, CNKSR1, CNR1, COCH, COL11A1, COL17A1, COL23A1, COL4A6, COL7A1, CORO1A, COX6A2, COXFA4L2, CP, CPA3, CPA4, CPXM1, CR1, CRABP2, CRACR2A, CRB3, CRCT1, CRLF1, CRMP1, CRTAM, CRYBG2, CSF1R, CSF2RB, CST5, CST6, CSTA, CT45A2, CTNNBIP1, CTSS, CTSV, CWH43, CXADR, CXCL10, CXCL11, CXCL13, CXCL14, CXCL9, CXCR2, CXCR4, CXCR5, CYBB, CYP11A1, CYP11B1, CYP17A1, CYP21A2, CYP26B1, CYP27C1, CYP2C18, CYP2E1, CYP2W1, CYP4F12, CYP4F22, CYTH4, CYTIP, DACH1, DAPL1, DCD, DCHS2, DDO, DEFB1, DEFB103B, DEFB4A, DEGS2, DENND1C, DENND2D, DGAT2, DHRS1, DIO2, DLK1, DLX3, DMBT1, DMKN, DNAH17, DNASE1L2, DOCK11, DOCK2, DOCK8, DSC1, DSC2, DSC3, DSG1, DSG3, DSP, DTX3L, DUOX1, DUOX2, DUOXA1, DUOXA2, EBI3, EDN2, EFNA3, EFNB1, EGFR, EGLN3, EHF, ELF3, ELF5, ELMO3, ELMOD1, ELOVL4, EMP2, ENDOU, ENPP4, ENTPD2, ENTPD3, ENTREP2, EPB41L4B, EPCAM, EPGN, EPHA1, EPHB6, EPHX3, EPN3, EPPK1, EPS8L1, EPSTI1, EREG, ESM1, ESRP2, ESYT3, ETS2, ETV7, EVI2B, EVPL, EYA2, F2RL1, F3, FAAH2, FABP5, FADS6, FAIM2, FAM167A, FAM25A, FAT2, FBLIM1, FBLN5, FCAMR, FCER1A, FCER2, FCGR2B, FCGR3A, FCN1, FCRL1, FCRL2, FCRL3, FCRLA, FERMT1, FGD2, FGF11, FGF5, FGFBP1, FGFR2, FGFR3, FHAD1, FHDC1, FHIP1A, FLG, FLG2, FOSB, FOXE1, FOXF1, FOXI3, FOXN1, FUT2, FUT3, FYB1, GABRE, GAD2, GAL, GAL3ST1, GATA3, GBGT1, GBP1, GBP4, GBP5, GBP6, GCH1, GCK, GCOM1, GDA, GDPD2, GDPD3, GGT6, GIMAP2, GIMAP4, GIMAP5, GIMAP6, GIMAP7, GJA1, GJB2, GJB3, GJB4, GJB5, GJB6, GLI1, GLTP, GNA15, GNS, GPR171, GPR87, GPRIN2, GPT2, GPX2, GPX3, GRB7, GRHL1, GRHL2, GRHL3, GRIK1, GSDMA, GSDMC, GSTA1, GZMM, HAL, HAPLN1, HAS3, HAVCR2, HBA1, HBA2, HBB, HCK, HCLS1, HEPHL1, HES2, HK3, HLA-A, HLA-DMB, HLA-DOB, HLA-DPA1, HLA-DQB1, HLA-DRA, HLA-G, HOPX, HOXB9, HRNR, HS3ST6, HSD11B1, HSD3B2, HSPB3, HTN3, HTR3A, ID1, IDO1, IFFO2, IFI44L, IFIH1, IFNG, IGFL1, IGFL2, IGFL3, IGSF6, IGSF9, IKZF1, IKZF3, IL10RA, IL17RE, IL1RN, IL20RA, IL20RB, IL21R, IL22RA1, IL2RA, IL36RN, IL4I1, IL7R, IMPA2, INPP5D, IPCEF1, IQSEC3, IRAG2, IRF1, IRF6, IRF8, IRX2, IRX4, ISM2, ITGA1, ITGA8, ITGAD, ITGAL, ITGAM, ITGAX, ITGB2, ITGB4, ITGB6, ITGB7, ITK, IVL, JAK2, JAKMIP1, JMJD7-PLA2G4B, JPH4, JUP, KBTBD11, KCNC2, KCNH2, KCNJ15, KCNK1, KCNK6, KCNK7, KCNQ1, KCNQ2, KCTD11, KCTD14, KIAA1217, KIF21B, KLC3, KLF4, KLF5, KLHL6, KLK10, KLK11, KLK12, KLK13, KLK14, KLK5, KLK6, KLK7, KLK8, KLK9, KPRP, KRT1, KRT10, KRT14, KRT15, KRT16, KRT17, KRT19, KRT2, KRT23, KRT31, KRT34, KRT4, KRT5, KRT6A, KRT6B, KRT6C, KRT7, KRT75, KRT77, KRT78, KRT80, KRT85, KRT9, KRTDAP, LAD1, LALBA, LAMA3, LAMB3, LAMB4, LAMC2, LAP3, LARGE2, LCE1A, LCE1B, LCE1C, LCE1D, LCE1E, LCE1F, LCE2A, LCE2B, LCE2C, LCE2D, LCE3A, LCE3D, LCE3E, LCE6A, LCK, LCN2, LCP1, LDHC, LGALS7, LGALS7B, LGALS9, LGI2, LGR5, LILRB1, LILRB2, LIN28B, LIPM, LLGL2, LMO3, LRATD1, LRG1, LRRC25, LTB4R, LTB4R2, LUZP4, LY6D, LY6G6C, LYN, LYNX1, LYPD2, LYPD3, LYPD5, LYZ, MAL2, MALL, MAN1A1, MAP3K15, MAP4K1, MAP7, MAPK13, MARVELD2, MARVELD3, MC2R, MEGF11, MICAL2, MMP10, MMP11, MMP12, MMP20, MMP28, MMP7, MMP9, MN1, MPP7, MPZL2, MRAP, MS4A15, MSMB, MUCL1, MYCL, MYEOV, MYO1F, MYO1G, MYO7A, MYO7B, MYOM3, NCF1, NCKAP1L, NDRG4, NECTIN1, NECTIN4, NELL2, NHSL3, NIBAN3, NIPAL4, NKPD1, NLRC3, NLRC5, NOTUM, NPNT, NPW, NR4A2, NR5A1, NRARP, NRK, NTF4, NTS, NTSR2, NUAK1, OLFM2, OTUB2, OTULINL, OVOL1, OVOL2, P2RY10, P2RY2, P2RY8, P3H2, PADI1, PAGE1, PAK6, PALMD, PAMR1, PARD6G, PARP12, PARP14, PARP15, PAX5, PCDHA6, PCED1B, PCLO, PCP4L1, PDCD1, PDCD1LG2, PDE1A, PDE4C, PDIA2, PDLIM1, PDZK1IP1, PERP, PGLYRP3, PGLYRP4, PHACTR3, PI3, PIK3AP1, PIK3CG, PIK3R5, PITPNM3, PKP1, PKP3, PLA2G2D, PLA2G2F, PLA2G3, PLA2G4D, PLA2G4E, PLA2G4F, PLAC8, PLCB4, PLCH2, PLD2, PLEK, PLEKHG5, PLEKHG6, PLEKHN1, PNLIPRP3, PNMA5, PNPLA1, POF1B, POU2F2, POU2F3, PPL, PPP1R13L, PPP1R16B, PPP2R2C, PRF1, PRH2, PRKCB, PRODH, PROM2, PRRT4, PRSS22, PRSS23, PRSS27, PRSS3, PRSS53, PRSS8, PSAPL1, PSORS1C2, PTCH2, PTF1A, PTGER3, PTGER4, PTGS1, PTHLH, PTK6, PTPN22, PTPN6, PTPN7, PTPRC, PTPRCAP, PTPRF, PTPRT, PYDC1, PYHIN1, RAB25, RAB33A, RAB37, RAB3B, RAB3D, RAC2, RAET1E, RAET1L, RAPGEFL1, RARRES2, RASAL1, RASAL3, RASGRP2, RASSF10, RASSF4, RCSD1, RDH10, RDH12, RDH16, REG1B, REG3A, REG3G, RELN, RGN, RGS16, RGS5, RHBDL2, RHCG, RHOD, RHOF, RHOH, RHOU, RHOV, RHOXF2B, RIMS3, RNASE7, RNF222, RNF39, RPS6KA2, RPTN, RYR1, S100A12, S100A14, S100A16, S100A2, S100A7, S100A7A, S100A8, S100A9, S100P, S1PR3, S1PR5, SAA1, SAA2, SACK1A, SACK1B, SACK1C, SACK1F, SACK1G, SAGE1, SAMD9L, SAMHD1, SAMSN1, SASH3, SBSN, SCEL, SCGB2A2, SCN3B, SCNN1A, SCNN1B, SCNN1G, SCRG1, SCUBE1, SDC1, SDCBP2, SDR16C5, SDR42E1, SDR9C7, SECTM1, SELL, SEMA3F, SEMA4B, SERINC2, SERPINA1, SERPINA12, SERPINB12, SERPINB13, SERPINB2, SERPINB3, SERPINB4, SERPINB5, SERPINB7, SEZ6L, SFN, SFRP4, SGPP2, SH2D1A, SH2D3A, SH3RF2, SIGLEC10, SIGLEC11, SIGLEC14, SIGLEC5, SIGLEC7, SIRPG, SLA, SLAMF1, SLAMF6, SLAMF8, SLAMF9, SLC10A6, SLC15A1, SLC15A3, SLC1A3, SLC22A23, SLC24A3, SLC26A4, SLC26A9, SLC2A5, SLC2A6, SLC39A2, SLC40A1, SLC46A2, SLC47A2, SLC5A1, SLC6A11, SLC6A14, SLC6A4, SLC7A7, SLC8A1, SLCO2B1, SLPI, SLURP1, SMAGP, SMPD3, SNCAIP, SNCB, SNCG, SNX20, SOX15, SOX21, SOX7, SP140, SP6, SPAG4, SPIB, SPINK5, SPINK6, SPINK7, SPINT1, SPINT2, SPN, SPNS2, SPOCK2, SPRR1A, SPRR1B, SPRR2A, SPRR2B, SPRR2D, SPRR2E, SPRR2F, SPRR2G, SPRR3, SPRR4, SPTA1, SPTBN2, SPTLC3, ST14, ST8SIA4, STAC2, STAP1, STAR, STAT1, STATH, STC2, STMN2, STON2, SULF1, SULT1E1, SULT2A1, SULT2B1, SYCE1, SYK, SYNGR3, SYNPR, SYT1, SYT11, SYT8, SYTL1, TACC2, TACSTD2, TAFA2, TAGAP, TAP1, TBX1, TBXA2R, TCN1, TDO2, TENT5B, TFCP2L1, TFEC, TGM1, TGM2, TGM3, TGM5, THEM5, THEMIS, TIGIT, TIMD4, TINCR, TIPE3, TKTL1, TLR10, TLR8, TM4SF1, TMC8, TMEM125, TMEM132E, TMEM154, TMEM176A, TMEM176B, TMEM184A, TMEM40, TMEM45A, TMEM45B, TMEM54, TMEM63C, TMEM79, TMPRSS11D, TMPRSS4, TNFRSF11B, TNFRSF1B, TNFRSF4, TNFRSF9, TNFSF4, TNS4, TOX2, TP53AIP1, TP63, TP73, TPBG, TPRG1, TPSAB1, TPSB2, TRAF3IP3, TRANK1, TRAT1, TREX2, TRIM16, TRIM29, TRIM48, TRPM2, TTC22, TTC9, TUBA4A, UBD, UBE2L6, UGT1A6, UGT1A7, UGT3A1, UGT3A2, UNC13C, UNC93A, UPK1B, USH1G, VAV1, VIPR1, VIT, VNN2, VPREB3, VSIG10L, VSNL1, VWA5B2, WARS1, WAS, WDFY4, WFDC12, WFDC5, WNT10A, WNT16, WNT3, WNT4, WNT7B, XDH, XG, XKRX, ZAP70, ZBTB7C, ZC3H12A, ZNF185, ZNF331, ZNF648, ZNF750, ZNF831

Column: EMBR-22-e50852-s003.xlsx-Table_EV1-Unnamed_8
Caption: from The Cancer Genome Atlas (TCGA) and identified three stable clusters (Figs 1A and **EV1**)  Dataset EV1  Click here for additional data file
Genes (1023): A2ML1, AADAC, AADACL2, ABCA12, ABCB1, ABCC3, ABCG4, ABLIM1, ABTB3, ACAP1, ACER1, ACP7, ACSL5, ACTG2, ADAM28, ADAMDEC1, ADAMTS18, ADCY8, ADD2, ADGRE1, ADGRF4, ADGRV1, ADH7, ADORA2A, AHNAK2, AKAP5, AKNA, AKR1B10, AKR1B15, AKR1C1, AKR1C2, AKR1C3, ALDH1A2, ALDH3A1, ALDH3B2, ALKAL2, ALOX12, ALOX12B, ALOXE3, ALS2CL, ALX4, AMY1C, ANK3, ANKRD35, ANO2, ANXA1, ANXA8, ANXA9, AOAH, AOX1, AP1M2, APBB1IP, APOL1, APOL3, APOL6, AQP1, AQP3, AQP5, AREG, ARG1, ARHGAP25, ARHGAP30, ARHGAP4, ARHGAP45, ARHGAP9, ARHGEF19, ARHGEF37, ARHGEF4, ARL4D, ARRDC4, ASB4, ASPG, ASPRV1, ATP12A, ATP13A4, ATP1A2, ATP2C2, ATP6V1C2, AXIN2, BANK1, BARX2, BATF2, BBOX1, BCAM, BDKRB2, BFSP2, BICD2, BICDL2, BIN2, BIRC3, BLK, BNC1, BNIPL, BRINP1, BSPRY, BTK, BTLA, C1QB, C1QC, C7, CA2, CALHM6, CALML3, CALML5, CAMK1G, CAND1, CAPN6, CAPNS2, CARD11, CARD18, CARHSP1, CARMIL2, CASP14, CASZ1, CBLC, CCDC120, CCDC3, CCL4, CCL8, CCN4, CCR1, CCR5, CCR7, CD163, CD164L2, CD180, CD19, CD1A, CD2, CD207, CD24, CD27, CD274, CD28, CD300A, CD37, CD38, CD3G, CD4, CD53, CD5L, CD6, CD69, CD72, CD74, CD79B, CD84, CD86, CDA, CDC42BPG, CDC50B, CDH13, CDH22, CDS1, CDSN, CEACAM19, CEACAM5, CEACAM6, CETP, CFAP251, CHMP4C, CHP2, CHRNA9, CHST2, CIDEA, CIITA, CIMIP2B, CITED4, CKB, CKMT1A, CLCA2, CLCA4, CLDN19, CLDN4, CLIC3, CLU, CMKLR1, CMKLR2, CNFN, CNGB1, CNKSR1, CNR1, COCH, COL11A1, COL17A1, COL23A1, COL4A6, COL7A1, CORO1A, COX6A2, COXFA4L2, CP, CPA3, CPA4, CPXM1, CR1, CRABP2, CRACR2A, CRB3, CRCT1, CRLF1, CRMP1, CRTAM, CRYBG1, CRYBG2, CSF1R, CSF2RB, CST5, CST6, CSTA, CT45A8, CTNNBIP1, CTSS, CTSV, CWH43, CXADR, CXCL10, CXCL11, CXCL13, CXCL14, CXCL9, CXCR2, CXCR4, CXCR5, CYBB, CYP11A1, CYP11B1, CYP17A1, CYP21A2, CYP26B1, CYP27C1, CYP2C18, CYP2E1, CYP2W1, CYP4F12, CYP4F22, CYTH4, CYTIP, DACH1, DAPL1, DCD, DCHS2, DDO, DEFB1, DEFB103B, DEFB4B, DEGS2, DENND1C, DENND2D, DGAT2, DHRS1, DIO2, DLK1, DLX3, DMBT1, DMKN, DNAH17, DNASE1L2, DOCK11, DOCK2, DOCK8, DSC1, DSC2, DSC3, DSG1, DSG3, DSP, DTX3L, DUOX1, DUOX2, DUOXA1, DUOXA2, EBI3, EDN2, EFNA3, EFNB1, EGFR, EGLN3, EHF, ELF3, ELF5, ELMO3, ELMOD1, ELOVL4, EMP2, ENDOU, ENPP4, ENTPD2, ENTPD3, ENTREP2, EPB41L4B, EPCAM, EPGN, EPHA1, EPHB6, EPHX3, EPN3, EPPK1, EPS8L1, EPSTI1, EREG, ESM1, ESRP2, ESYT3, ETS2, ETV7, EVI2B, EVPL, EYA2, F2RL1, F3, FAAH2, FABP5, FADS6, FAIM2, FAM167A, FAM25A, FAT2, FBLIM1, FBLN5, FCAMR, FCER1A, FCER2, FCGR2B, FCGR3A, FCN1, FCRL1, FCRL2, FCRL3, FCRLA, FERMT1, FGD2, FGF11, FGF5, FGFBP1, FGFR2, FGFR3, FHAD1, FHDC1, FHIP1A, FLG, FLG2, FOSB, FOXE1, FOXF1, FOXI3, FOXN1, FUT2, FUT3, FYB1, GABRE, GAD2, GAL, GAL3ST1, GATA3, GBGT1, GBP1, GBP4, GBP5, GBP6, GCH1, GCK, GCOM1, GDA, GDPD2, GDPD3, GGT6, GIMAP2, GIMAP4, GIMAP5, GIMAP6, GIMAP7, GJA1, GJB2, GJB3, GJB4, GJB5, GJB6, GLI1, GLTP, GNA15, GNS, GPR171, GPR87, GPRIN2, GPT2, GPX2, GPX3, GRB7, GRHL1, GRHL2, GRHL3, GRIK1, GSDMA, GSDMC, GSTA1, GZMM, HAL, HAPLN1, HAS3, HAVCR2, HBA1, HBA2, HBB, HCK, HCLS1, HEPHL1, HES2, HK3, HLA-A, HLA-DMB, HLA-DOB, HLA-DPA1, HLA-DQB1, HLA-DRA, HLA-G, HOPX, HOXB9, HRNR, HS3ST6, HSD11B1, HSD3B2, HSPB3, HTN3, HTR3A, ID1, IDO1, IFFO2, IFI44L, IFIH1, IFNG, IGFL1, IGFL2, IGFL3, IGSF6, IGSF9, IKZF1, IKZF3, IL10RA, IL17RE, IL1RN, IL20RA, IL20RB, IL21R, IL22RA1, IL2RA, IL36RN, IL4I1, IL7R, IMPA2, INPP5D, IPCEF1, IQSEC3, IRAG2, IRF1, IRF6, IRF8, IRX2, IRX4, ISM2, ITGA1, ITGA8, ITGAD, ITGAL, ITGAM, ITGAX, ITGB2, ITGB4, ITGB6, ITGB7, ITK, IVL, JAK2, JAKMIP1, JMJD7-PLA2G4B, JPH4, JUP, KBTBD11, KCNC2, KCNH2, KCNJ15, KCNK1, KCNK6, KCNK7, KCNQ1, KCNQ2, KCTD11, KCTD14, KIAA1217, KIF21B, KLC3, KLF4, KLF5, KLHL6, KLK10, KLK11, KLK12, KLK13, KLK14, KLK5, KLK6, KLK7, KLK8, KLK9, KPRP, KRT1, KRT10, KRT14, KRT15, KRT16, KRT17, KRT19, KRT2, KRT23, KRT31, KRT34, KRT4, KRT5, KRT6A, KRT6B, KRT6C, KRT7, KRT75, KRT77, KRT78, KRT80, KRT85, KRT9, KRTDAP, LAD1, LALBA, LAMA3, LAMB3, LAMB4, LAMC2, LAP3, LARGE2, LCE1A, LCE1B, LCE1C, LCE1D, LCE1E, LCE1F, LCE2A, LCE2B, LCE2C, LCE2D, LCE3A, LCE3D, LCE3E, LCE6A, LCK, LCN2, LCP1, LDHC, LGALS7, LGALS7B, LGALS9, LGI2, LGR5, LILRB1, LILRB3, LIN28B, LIPM, LLGL2, LMO3, LORICRIN, LRATD1, LRG1, LRRC25, LTB4R, LTB4R2, LUZP4, LY6D, LY6G6C, LYN, LYNX1, LYPD2, LYPD3, LYPD5, LYZ, MAL2, MALL, MAN1A1, MAP3K15, MAP4K1, MAP7, MAPK13, MARVELD2, MARVELD3, MC2R, MEGF11, MMP10, MMP11, MMP12, MMP20, MMP28, MMP7, MMP9, MN1, MPP7, MPZL2, MRAP, MS4A15, MSMB, MUCL1, MYCL, MYEOV, MYO1F, MYO1G, MYO7A, MYO7B, MYOM3, NCF1, NCKAP1L, NDRG4, NECTIN1, NECTIN4, NELL2, NHSL3, NIBAN3, NIPAL4, NKPD1, NLRC3, NLRC5, NOTUM, NPNT, NPW, NR4A2, NR5A1, NRARP, NRK, NTF4, NTS, NTSR2, NUAK1, OLFM2, OTUB2, OTULINL, OVOL1, OVOL2, P2RY10, P2RY2, P2RY8, P3H2, PADI1, PAGE1, PALMD, PAMR1, PARD6G, PARP12, PARP14, PARP15, PAX5, PCDHA6, PCED1B, PCLO, PCP4L1, PDCD1, PDCD1LG2, PDE1A, PDE4C, PDIA2, PDLIM1, PDZK1IP1, PERP, PGLYRP3, PGLYRP4, PHACTR3, PI3, PIK3AP1, PIK3CG, PIK3R5, PITPNM3, PKP1, PKP3, PLA2G2D, PLA2G2F, PLA2G3, PLA2G4D, PLA2G4E, PLA2G4F, PLAC8, PLCB4, PLCH2, PLD2, PLEK, PLEKHG5, PLEKHG6, PLEKHN1, PNLIPRP3, PNMA5, PNPLA1, POF1B, POU2F2, POU2F3, PPL, PPP1R13L, PPP1R16B, PPP2R2C, PRF1, PRH2, PRKCB, PRODH, PROM2, PRRT4, PRSS22, PRSS23, PRSS27, PRSS3, PRSS53, PRSS8, PSAPL1, PSORS1C2, PTCH2, PTF1A, PTGER3, PTGER4, PTGS1, PTHLH, PTK6, PTPN22, PTPN6, PTPN7, PTPRC, PTPRCAP, PTPRF, PTPRT, PYDC1, PYHIN1, RAB25, RAB33A, RAB37, RAB3B, RAB3D, RAC2, RAET1E, RAET1L, RAPGEFL1, RARRES2, RASAL1, RASAL3, RASGRP2, RASSF10, RASSF4, RCSD1, RDH10, RDH12, RDH16, REG1B, REG3A, REG3G, RELN, RGN, RGS16, RGS5, RHBDL2, RHCG, RHOD, RHOF, RHOH, RHOU, RHOV, RHOXF2B, RIMS3, RNASE7, RNF222, RNF39, RPS6KA2, RPTN, RYR1, S100A12, S100A14, S100A16, S100A2, S100A7, S100A7A, S100A8, S100A9, S100P, S1PR3, S1PR5, SAA1, SAA2, SACK1A, SACK1B, SACK1C, SACK1F, SACK1G, SAGE1, SAMD9L, SAMHD1, SAMSN1, SASH3, SBSN, SCEL, SCGB2A2, SCN3B, SCNN1A, SCNN1B, SCNN1G, SCRG1, SCUBE1, SDC1, SDCBP2, SDR16C5, SDR42E1, SDR9C7, SECTM1, SELL, SEMA3F, SEMA4B, SERINC2, SERPINA1, SERPINA12, SERPINB12, SERPINB13, SERPINB2, SERPINB3, SERPINB4, SERPINB5, SERPINB7, SEZ6L, SFN, SFRP4, SGPP2, SH2D1A, SH2D3A, SH3RF2, SIGLEC10, SIGLEC11, SIGLEC14, SIGLEC7, SIRPG, SLA, SLAMF1, SLAMF6, SLAMF8, SLAMF9, SLC10A6, SLC15A1, SLC15A3, SLC1A3, SLC22A23, SLC24A3, SLC26A4, SLC26A9, SLC2A5, SLC2A6, SLC39A2, SLC40A1, SLC46A2, SLC47A2, SLC5A1, SLC6A11, SLC6A14, SLC6A4, SLC7A7, SLC8A1, SLCO2B1, SLPI, SLURP1, SMAGP, SMPD3, SNCAIP, SNCB, SNCG, SNX20, SOX15, SOX21, SOX7, SP140, SP6, SPAG4, SPIB, SPINK5, SPINK6, SPINK7, SPINT1, SPINT2, SPN, SPNS2, SPOCK2, SPRR1A, SPRR1B, SPRR2A, SPRR2B, SPRR2D, SPRR2E, SPRR2F, SPRR2G, SPRR3, SPRR4, SPTA1, SPTBN2, SPTLC3, ST14, ST8SIA4, STAC2, STAP1, STAR, STAT1, STATH, STC2, STMN2, STON2, SULF1, SULT1E1, SULT2A1, SULT2B1, SYCE1, SYK, SYNGR3, SYNPR, SYT1, SYT11, SYT8, SYTL1, TACC2, TACSTD2, TAFA2, TAGAP, TAP1, TBX1, TBXA2R, TCN1, TDO2, TENT5B, TFCP2L1, TFEC, TGM1, TGM2, TGM3, TGM5, THEM5, THEMIS, TIGIT, TIMD4, TINCR, TIPE3, TKTL1, TLR10, TLR8, TM4SF1, TMC8, TMEM125, TMEM132E, TMEM154, TMEM176A, TMEM176B, TMEM184A, TMEM40, TMEM45A, TMEM45B, TMEM54, TMEM63C, TMEM79, TMPRSS11D, TMPRSS4, TNFRSF11B, TNFRSF1B, TNFRSF4, TNFRSF9, TNFSF4, TNS4, TOX2, TP53AIP1, TP63, TP73, TPBG, TPRG1, TPSAB1, TPSB2, TRAF3IP3, TRANK1, TRAT1, TREX2, TRIM16, TRIM29, TRIM48, TRPM2, TTC22, TTC9, TUBA4A, UBD, UBE2L6, UGT1A6, UGT1A7, UGT3A1, UGT3A2, UNC13C, UNC93A, UPK1B, USH1G, VAV1, VIPR1, VIT, VNN2, VPREB3, VSIG10L, VSNL1, VWA5B2, WARS1, WAS, WDFY4, WFDC12, WFDC5, WNT10A, WNT16, WNT3, WNT4, WNT7B, XDH, XG, XKRX, ZAP70, ZBTB7C, ZC3H12A, ZNF185, ZNF331, ZNF648, ZNF750, ZNF831
